Paper: PMC6742760 (part 2 of 4)
Source: Rummagene, which extracts columns of genes from supplementary tables. Genes are given as human symbols even where the study used another organism, and not in the table's order.

Column: 41467_2019_12079_MOESM7_ESM.xlsx-Data_S5C-Unnamed_1
Caption: characterize high-resolution chromatin contact loops, we identified intra-chromosomal significant loops (using a range of **5**)  Supplementary Data 5
Genes (2478): MGAT1, UBE2Z, CFL1, TAP2, TFAP2A, DCTPP1, ACAT2, MYO5C, NAGS, STXBP2, IER5L, YARS2, MYH9, PANX2, C5, SNRNP70, NADK, COPS8, C1orf159, RPS6KB1, SNX12, H2AC11, WASHC4, SNRPB, PDLIM7, PDK2, SRSF4, FAM32A, DDIT4L, DYNLL2, FBL, ELK1, SKP1, PJA2, LRP10, ITPRIPL2, CCNB1IP1, CD81, ZFP36L1, SCAP, NFE2L1, ISOC2, SYNM, RPS11, ZFP36L2, UBE2A, HOXB8, GRN, UBA6, BAMBI, TPPP3, RPL3, AP1AR, SETD1A, CENPE, PBDC1, MRPS33, ETV3, SORT1, SGK2, PBXIP1, ZFP90, QTRT1, ATP6AP2, RBM15, BGLAP, KRT19, ANKRD40, PCYOX1L, SRA1, LRRC10B, THAP1, NRBP1, PTGES, STARD3, ZNF623, HOXC13, DNAJA2, SLC25A45, PDZD8, CDAN1, TAOK2, CYB5R3, TIMM44, NEK9, LRFN3, SIPA1, TAX1BP1, TNIP2, ARTN, MRPS10, FAM220A, MAP1B, RAB14, G3BP1, NDUFB2, ING2, ZNF808, REX1BD, PDRG1, FAM43A, PFDN5, UBE2K, PAXBP1, ZNF48, HOXA10, MCAT, HTATSF1, OXCT1, POLDIP3, THEM6, UCN, C15orf40, ATOSB, TIMM17A, SNX2, SLF2, SMARCE1, UBE2R2, TRAPPC5, RRBP1, PEX13, CALCOCO2, ZNHIT6, NAP1L2, PSMD8, OCRL, CFAP410, ANKFY1, IQGAP1, ARL5B, CENPF, WIZ, PTCH1, LIN7A, ZNF3, EIF3H, IPO8, CBS, C18orf54, TIMM10, EPOP, PRKACA, GNAI2, POLR2E, AHCY, CNOT12, SRSF5, ANKRD49, HIF1A, TOP2A, PLEKHA6, STARD7, ABCB6, PEX5, CCDC117, EP300, SMC4, NCDN, FIGNL1, CPNE7, INTS8, CORO1A, COG1, CHMP4B, SLC27A4, SLITRK1, COX5A, MCM3, COX7A2, ADD1, UTP11, PAK6, SEMA4A, RBM17, EIF2S2, DHRS11, CCN2, DNPEP, CYB561, ATIC, NCLN, ACTR2, C1orf115, C11orf52, METTL9, RXYLT1, TICRR, IQGAP3, DSP, CCDC74B, KAT7, MAPK7, OCIAD1, PSRC1, STK40, NUBP1, TLNRD1, RFWD3, TMBIM1, SUMO3, MOB1A, SYT15, CLEC11A, EIF2D, IRS1, SRSF6, RPL8, POLR3A, TRIM68, INTS5, RPS8, RPL7L1, STRADA, TRIM14, KLHDC2, SYP, LAMTOR5, SIDT2, PNPLA6, DNAJC10, PLXNA1, MTMR4, ARAF, ZNF335, EGLN1, PMPCB, CKAP5, SRXN1, POP5, OTUD4, SARS2, TRIB3, GTSE1, TFRC, RAB36, TM9SF4, NR1D2, EIF1B, GSTO2, ABHD2, TPT1, NRGN, CRLS1, RHOB, MIS18A, PHF19, BUB1, FAM219A, GAPVD1, AKIRIN2, HMGN5, SDCBP, PHF8, POGZ, MADD, STK26, HAT1, CSNK1A1L, ADAR, ATP6AP1, SRRM1, MANSC1, LONP2, NUDT4, OXA1L, PPP2R3C, AK2, NOP53, INAFM2, ZNF557, TNFSF13, PIM3, SPATA2L, POLR1B, SLC75A1, PREPL, DCTN3, AP5Z1, BRD7, TOMM70, TOR1B, UQCC2, MRPL28, POLR2K, PUF60, UGCG, REEP3, SDC4, SUCLG1, FAM171A2, ZNF398, IGSF9, DMTN, PMEPA1, ZFX, TSPAN3, NIPSNAP3A, PET117, GSS, HEATR1, GUCY1A2, IL11RA, FOXO4, FNBP1L, HPGD, RUVBL1, RPL37A, DCAF12L2, ACYP1, RPAP3, TOPORS, COL6A1, CYSRT1, PLK2, TNFAIP2, THOC5, STX16, MRPL52, GRIN3A, GINS4, LSM2, TTPAL, SCAF8, GATAD2A, ZNF22, DEK, HNRNPAB, TMEM158, ACTR1A, EEIG1, ENDOG, MTMR6, FOXA1, CENPN, NEMF, FLNB, GPR27, TSLIG3C, ARFGAP3, STEEP1, SACK1F, RPUSD3, RILP, GTF3C1, ZFP3, ZDHHC18, UBE2G2, CDK5R1, MRPL42, LAMTOR1, B3GNT2, RBM27, ATP5F1C, NDUFC2, ZNF518A, APEH, TMEM59, ZNF688, EID2, RAB12, SLC35B2, CDK1, CCNQ, RPL21, RBM34, AMIGO1, NFRKB, ZDHHC12, LZTS2, MESD, GNG13, KCTD5, GNA13, ELOVL5, HK2, UBAC1, ZBTB45, EFTUD2, CCNB1, GAREM2, ZNF714, SLC7A11, ADM, CREBL2, CCNG1, LACTB2, PLP2, SSBP4, TTLL4, ATP5PO, PTMA, FOS, PPP2R5D, TASOR, POU3F3, CEBPB, PRAF2, UBA5, VKORC1L1, FBH1, MSRB2, RBX1, MRPS15, PSMA5, PDIA2, RHOU, STMP1, ZNF789, FAM241B, FBXO7, HEATR6, ALG10B, HSPA1B, RLIG1, MTCL2, RPL24, TLE5, KCTD3, AAAS, ETFA, RPL18A, ICE2, ECHS1, CENPU, TUFT1, ATP5MJ, NDUFB6, SVIP, KRTCAP3, CBX2, ENTPD6, CTSL, PAFAH2, COPS7A, HCFC1, KDM5C, CX3CL1, ZFAND2B, SRSF1, VPS4A, RBBP6, ELF3, SYCP3, ZBTB17, GPR75, TRMT61B, LIN7B, ZKSCAN8, CCNH, COX16, ZNF793, PREB, IPO13, RBBP7, LAMP1, TMEM237, IFI35, EIF4A1, NCR3LG1, EIF1AY, PGAP6, ZC3H15, SDC3, RBM38, EBPL, COPS4, NOL3, CRELD2, MED13L, KLHL11, DUSP16, TOPBP1, TMEM230, LMTK3, DSCC1, TBX3, GPRASP2, MMUT, SOAT1, NKX2-5, DCAF11, UBE2C, TGDS, ZNF85, SPINDOC, EIF2B2, CAMLG, CAPZA2, INAFM1, RCE1, RAB6C, ENTREP3, PRR7, FPGS, PRDX6, MAP2K3, RDX, RNPEP, TSPYL2, EPN3, RLIM, TSR2, PPT1, HASPIN, CDKN1A, CHURC1, C9orf40, RSL24D1, CCNJ, MYLIP, QSOX1, CD164, EAPP, DELE1, EGR1, RACK1, KLF3, EIF1, SPIN4, TMSB10, RTKN2, NKRF, WDR18, CSRP2, PDXK, HOXC8, ALDOA, NUDT8, MRPL17, NCOA4, SRRM4, B3GNT4, CYTH2, SGSM3, SNRNP27, RTKN, GLUL, AK3, YY1, ACAD9, ZBTB33, ZNF74, CFLAR, CBX4, PERP, SMIM7, HOXB9, HMGB2, PLXNB1, RHOC, CNOT11, SULT1A2, TNPO1, PMVK, PGGHG, KCNJ11, ODC1, HLA-B, ICOSLG, NONO, PCDHB15, ZNF768, SLC30A5, SPRY2, CHPT1, ITM2C, PCBP1, POLE3, H3C4, AKAP1, RPLP1, ARFGEF2, NAT14, SCAMP3, FECH, GTF3C6, ADAMTS1, PSAP, YPEL3, ZNF629, CNIH4, TAF7, IP6K2, TTC38, PCDHB6, CLK1, AP1S1, PRPS1, SLAIN2, SRRM3, XIAP, USP48, PRKAA1, UQCR11, ZFP62, C1orf216, ELL2, VTA1, POLI, ARSD, SPATA13, CMTM6, ELAC2, DSG2, SLC39A4, RTRAF, OTULIN, B4GALT3, INTS10, ADCK2, NHP2, TIMM13, FASTKD2, POLR2C, GMIP, DKK1, TMED6, GSTK1, EPCAM, RAP2B, ATP6V1G1, ANKRD50, SMS, CCNI, AIFM1, ZNF598, OSER1, KIF1C, PPP1R3F, PON2, SIRAL2, SLC68A1, ZNF770, PSMD6, C6orf132, MRPL16, UBE2Q1, CARMIL2, RSAD1, TEX10, SPATA24, UGP2, VPS26C, NIT2, RIOK3, FCHSD1, RCOR3, SGCB, IGFBP3, RPL38, ORMDL1, LRATD1, TMED7, BLOC1S6, SRRM2, NOLC1, PARS2, SMIM29, C11orf58, PACSIN1, RCN2, UROS, AFG2B, CNOT9, USP24, TSSC4, CHORDC1, FAM8A1, SCG2, ZNF771, SMARCD2, ZMYM3, QSOX2, SCARB2, U2AF2, AMZ2, WDTC1, CCDC124, TBC1D20, GPATCH11, IBTK, CCT8, PICALM, MEX3A, ZG16B, RPP25, TDRKH, TMEM120B, AGPAT3, RPS7, SH3GLB1, ZDHHC8, FBXW2, SLC25A38, SRPRB, MMADHC, ZC3H7A, BTN2A2, EIF4G2, CHAMP1, CABLES2, UBE4A, RPS26, HOXA9, EFCAB14, STK11IP, SUCO, ZFYVE27, AKTIP, KCMF1, ZKSCAN3, RAD51C, SAP25, MCL1, DNA2, BMI1, PLS3, GRK2, LYRM2, SPINT1, SAMD1, NEU1, PPP1R2, SLC60A2, SEC11A, PTP4A2, HNRNPUL1, PHF6, GRB7, TRPC4AP, C2orf68, EIF4A3, RAB17, P4HB, CKS2, LAS1L, ZNF451, BSPRY, BCOR, GCLC, SUPT16H, PCNX4, YJU2, PANK3, MNMIP1, CADM4, ZNF7, RABL3, ATXN3, STK11, UNC13B, SF3B1, RIOX1, NRN1, RPL13, BEX3, GPR162, SH3BP1, NAPG, RTL8A, EDN1, TMCO6, INTS14, TBL1XR1, MCRIP1, TBC1D3, AMIGO2, CDYL2, E2F2, MTRR, PHIP, RANBP2, CCAR1, SNRNP48, HEMK1, ID2, ARL8B, CENPH, LSR, KAT2A, SLC22A17, ZNF318, ERGIC1, MYO6, SSB, RBM4B, MCCC2, CBX6, KLF6, YTHDC2, PLK3, NANS, UBLCP1, ZNF32, CPLANE2, KIF22, UBR2, ABRACL, CHUK, GATA3, FOLH1, HES6, SLC38A10, SELENOH, YWHAH, FOXP4, TPRG1L, SAP18, TTC14, KIFBP, ZNF814, CYB5B, EHF, CCT4, MAGT1, FUBP3, MAT2B, NUP107, DSN1, C1GALT1C1, PLOD1, PSMA3, ARGLU1, CHMP6, H1-2, NCOA6, CNPY3, SLK, UNC119, STARD4, ANKRD17, NBPF15, TXN, NR2F2, SETD6, ALAD, BAIAP2L2, TXN2, PEX39, SMAD9, TMED4, SOX4, RASSF1, MAFB, NELFB, POLA2, RCCD1, TMED10, PARL, ZNF384, MMP24, CBLL1, MLXIP, ZBTB41, TLE3, BCL2L1, HLA-DMB, TCIM, PAPSS1, RETSAT, ACBD4, SLC26A2, GRPEL1, PRP4K, TRIM13, C6orf89, TMEM14C, BLZF1, ZBTB2, SRF, JUN, CES3, SFXN3, RPS27L, RIBC2, ATP6V0D1, ATL3, GRPEL2, WIPI2, ARL2BP, LRRC3, PRR15L, TOB1, APLP1, SDHB, BAHD1, ATXN10, ADM2, RPP14, ASB13, LMTK2, KRTCAP2, HENMT1, NAPA, CSK, TNNT1, COX7C, TRAPPC10, NDUFB7, UBE2J2, CBX7, INHBB, SPRING1, PDGFB, SV2A, USP27X, ARRDC2, ADCY3, KMT2B, STOML2, NPM2, NUDT2, GGCT, C1orf198, TBL2, SCD, MYL12A, CREB3L2, POU3F2, STT3B, SELENON, NIPBL, HPDL, VDAC2, ABHD16A, INIP, POM121C, UFSP1, APLP2, IDI1, CTDSPL, SERINC3, SLC35E3, COPG1, CHRNB2, ICMT, MMS22L, TFG, IARS1, TET3, MTNAP1, NXPE3, HSD3B7, ALDH3A2, AVPR1A, MED4, PIGH, CDC25A, SFR1, GMCL1, MCFD2, GLB1L2, HSP90AA1, ARPC1A, ARHGAP35, FBXO9, ELF4, PRC1, CMBL, CEP68, TMEM186, CNDP2, DECR2, SKIC8, SNRPC, ILF2, GOSR1, CD9, NUP54, PPM1F, TES, CFAP157, MED23, FXR2, MRPS30, RPUSD4, CREB1, ADNP, SCRIB, ITM2B, ZNF43, TBPL1, RRP1, DHX15, FZD8, OTUD5, USP4, SERTAD3, MXD4, ZNF37A, DCAF15, CLPTM1L, TMEM50B, DPF2, PSME4, MARVELD2, BTG3, MYBBP1A, VCPKMT, TACC1, NPM3, CRIP2, CRBN, B3GALNT2, PHYKPL, TPBGL, CCAR2, TYW5, SDE2, CUEDC2, ADAT1, TOR3A, RIF1, CKAP2, RTL8C, YWHAB, UCP2, FBXO5, IFRD1, GGA2, SLC11A2, RNF139, NKAP, GUF1, ATRIP, ECE1, SPOUT1, MDH1, RFK, CLK3, RBBP8NL, TRMU, NASP, CASP3, SMPDL3A, THBS1, SMARCC1, SRI, DDX21, ATG4D, DYNLRB1, ST6GALNAC6, GCFC2, UNC119B, CLPX, APPL1, CDC50A, BTAF1, NCKIPSD, PLEKHN1, PCDH20, CCDC24, TRIB1, RBCK1, PRKAR1A, WDR26, CHEK1, PRSS21, SLC25A28, ZBED5, TMEM214, HAUS8, RRAGC, EPN1, CCNE2, TMEM184C, TRAM1, ZNF681, RAB11FIP3, DNAAF2, PIEZO1, FBXO33, GINM1, ACTL6A, MEIS3, PSMD10, KAT5, RPL37, TRAM1L1, UGDH, RPS4Y1, HDAC6, ZNF91, MAGED2, TSC22D4, TCF3, EPHX2, MTPAP, BZW1, METTL13, ARPC3, MAD2L1, ZNF639, ARL8A, SNAPC3, CDV3, ACADL, CSNK2A1, FAM50B, TTC32, BCKDK, GADD45B, HSPA8, HNRNPC, NFIC, HJURP, H4C11, RRS1, ERG28, PLXNA3, TMEM184A, SREK1, SMC1A, GRB2, AXIN1, MMD, CDS1, PCDHB14, DMAC2L, AJUBA, MAPK11, TMEM33, RAB4A, HSP90AB1, CLNS1A, NAA38, CETN3, DLX2, TMEM18, GAA, MTERF4, DUSP11, BOD1, AOC2, MIMS2, RPS13, SMG7, FAM168B, CHST2, HNRNPLL, NUDT5, UNC93B1, CDKN2A, MACIR, FDXR, CIB1, TOMM20, KDM6B, ZNF680, ENTPD4, PPA2, DUSP12, ZNF594, GPR107, CCDC74A, TERF2, B3GNT9, PRPF8, MRPS23, GPR37, TP53INP1, CSTF2T, EFNB1, REPS1, ZNF628, ZBTB5, DCAF12, ADRB2, CELF3, RAMACL, PHF12, INCENP, COX18, LDLRAP1, GOLGA5, RRP15, SLITRK6, ZNF621, KRT10, LMO4, MEX3B, MRPL40, EEF2KMT, HGF, KANSL3, NUF2, RBM15B, UPF3B, BSDC1, DFFA, MBIP, FADS1, TOR4A, GHITM, PCYT2, HBP1, H4C1, PRMT2IP, SOWAHA, NUDT14, MTRF1L, DBN1, RPS3, E2F6, WDR45, ATAD1, ERLIN1, COPRS, ZBTB10, TBC1D14, HOXB6, KIF18B, PDS5A, MSL3, DDX3X, UBE2V2, TMX4, RPL17, COA7, SLC25A51, U2AF1, SBDS, TAF1C, NF2, STT3A, METTL17, HINT3, ARL6IP1, SMAP2, TTLL3, TUBB2B, UGT2B15, HID1, DISP2, HPS1, ALDH5A1, PRDX4, NAP1L1, SPA17, AP2S1, COPS2, MIEF1, RANBP9, IRF2BPL, NRARP, CDK16, TXNL1, NOP14, SLC35H1, AMD1, ATP1B3, NAA10, C17orf58, MAP9, SEC16A, MAPK3, AKIP1, MANBAL, CREBBP, NUDT17, IFT38, MED12, TWF1, NEK2, NME6, LSP1, SKIDA1, SRPK3, NAA30, M6PR, THRAP3, SIRT1, CA11, FZD5, CEP104, GSTO1, MRPL3, ASF1B, C19orf12, ISYNA1, APEX2, SEMA6A, FOXN2, BTNL9, PPP3CB, CARD19, ZBTB1, SMG1, VEZF1, CAPN7, PTBP3, TAGLN, RPF1, HMBS, PDHA1, XRCC5, TFE3, SUPT20H, APH1A, ITPRID2, SPG11, MED9, PARP14, UBIAD1, PPP6R2, SLC5A5, NDFIP1, KIAA2013, RPL15, SOX13, NTPCR, TCEAL4, MTMR11, GATD3, AMOT, BCLAF1, SLC38A2, DNTTIP2, FTL, ARPP19, PICK1, ACSL3, RRP1B, TYW2, CUL2, TUT7, ATXN7L3B, HPS3, TAF9B, TMSB4X, SELENOK, TXNRD1, DPAGT1, PSMD3, PYCR2, KNL1, EBP, COX15, CLN3, POLR3H, ENOSF1, CALML4, PCBD1, CTNNAL1, DBP, CACYBP, SHISA5, PIAS3, RRM2B, VPS45, STX4, CDKN2B, EMB, CITED4, TTC5, GNG5, DLX1, FASTKD3, TMEM250, DHRS13, SIK1, CSTB, CORO6, ARIH2, CSNK1G2, RPN1, CAMTA2, YIPF6, CNP, H4C3, GRIPAP1, ADSL, WWC1, NARS1, BDP1, DPM2, ABHD10, PHKG2, NOL8, H2BC12, HSPA13, NFATC2IP, PINK1, DUSP3, DENND6B, ITGB1, PRMT2, VPS13A, MB, RPS14, SUPV3L1, GFOD2, BUB1B, IMP3, CHRNA2, SPINK1, TNC, HSPA9, CTR9, CGREF1, OSBPL8, PCF11, SLC2A11, PCGF5, CHD8, GABRA1, KLF2, LDLR, LRFN4, YIPF5, ZSCAN16, NKX3-1, LPIN3, PPP2R2A, GORASP2, HES1, ISY1, CYBC1, ALG10, SEC11C, PEX11B, RAI1, ZNF394, BCL7C, KBTBD6, CFAP97, ATF4, ZFP91, DHDDS, FABP5, NFAT5, B4GALT1, TP53INP2, ECH1, FRAT2, FAM193B, UQCR10, SLITRK5, FAM91A1, RPS23, AP3M2, KANK2, DLG5, ZDHHC5, EIF4EBP2, CTU1, CHMP2B, DSTN, PCM1, MTF1, FEV, POLR3E, CDC73, KRR1, DDX20, CIPC, PTGR1, DGUOK, TMEM254, EVPL, SQLE, SF3B6, SBNO2, KMT2C, PRSS16, ALG11, GOLGA7, PLIN3, MPZL1, SMIM14, RELA, DHX8, COX20, WNK1, FBRS, FAM111B, CEBPD, GATAD2B, PAK1IP1, SMNDC1, GINS1, TUBB4B, PKN3, PPP4R1, SNF8, MTFR2, DAXX, FAR1, VPS37C, LMNB2, ZDHHC6, SSR3, DNTTIP1, HOXA13, SSRP1, NDUFS7, ZNF213, ZNHIT3, ARHGEF12, RUSF1, CCDC125, HLA-E, NR2C2AP, GGA1, AAGAB, SS18L2, DYNLT1, GET4, D2HGDH, ISG15, BAG3, CBX8, POLL, SLC25A16, ATP5MC1, PRPS2, ALG8, HAPLN2, TRAF4, TAL2, HSPA14, FAH, DNAJB12, DHX40, VHL, HLA-DQB2, BTBD7, CKAP2L, BRPF3, FAHD2A, RPL10A, FEM1C, PIMREG, PHGDH, ZYX, PUM2, FZD4, BEX5, SAT1, PDCL, SMARCA2, GSTM4, SYAP1, WDR43, EXO1, TRMT5, SLC6A6, MRPL19, TIMP1, ANAPC15, NUPR1, KDSR, PNMA8A, PIK3R4, PRDM4, NLRX1, TOM1L1, ISCA1, SLC52A2, CILK1, MYC, SECTM1, MRPL39, IQSEC2, LAMP2, IFI30, APRT, BAG5, WASHC5, LMNB1, RNF20, RPL39, NSUN5, FAM222A, LDHD, PISD, FUS, THAP10, SLC2A8, USP14, SYT5, TMEM25, TOR1AIP2, TAP1, DSEL, PLEKHH3, SLC25A39, C1orf52, HSD17B4, C3orf62, UQCRC2, UPF3A, ETF1, SEC24C, COPS7B, TMSB4Y, MTMR12, PITX1, FDX1, CCSAP, ABCE1, LANCL1, MTRES1, NETO2, SDHC, NME3, CD37, SCRN2, CDKN2D, CTSD, IL17RA, SKIL, HCCS, DHRS7, TARDBP, RCHY1, ZBTB6, ABT1, NCAPH, CALM2, TGOLN2, TRAPPC6B, HOXB5, DEPDC1, IFNAR2, GPR108, RGS2, AZGP1, NDUFV1, NSMCE4A, NFIB, AKR1C3, PGRMC1, HEY1, AGL, CCDC9, HYLS1, COMMD4, H2AC17, RAB5IF, PSMD5, SZRD1, GALE, DRG2, CENPM, SNTB2, ZNF449, MGST3, HOXB4, CBFB, RTBDN, AK1, ZNF217, TOB2, CUL3, COMMD9, TAF6L, VTI1B, FAM50A, IQCC, DEGS1, PAM16, POLR1E, MRPL44, NUDT3, TRIM32, CDC23, TACO1, DNAJA4, DAD1, NOTCH3, HAUS6, DDX1, PSMC6, CDC6, RPL10, SEPHS2, EXOSC2, STEAP2, PPIH, PTPRF, TMEM208, MAP7D1, BRD2, STRAP, BTN2A1, GADD45A, FHOD1, ZNF654, SEL1L, PNRC2, VIL1, HDHD5, GFM1, BNIP3, PABIR1, DGKA, RAD9A, HSPA2, SETMAR, GPR3, TFAP4, DPH1, PPP4C, TPX2, SMPD1, MPV17L2, MMGT1, POLR3D, NGDN, BORCS7, CHCHD5, SDAD1, SNX27, BEX1, TMEM167A, MMP24OS, ARPC2, NFYA, CALM1, UBE2G1, WDR5, YWHAQ, EIF2S1, DNAJB5, LRPPRC, POMGNT1, ORAI3, ADSS2, PRMT6, BCORL1, RAP2C, DDX53, ZFAND5, CCDC106, DENND4B, DMAP1, TAOK1, LIMK1, AGTRAP, EIF3M, LGALS8, GGH, EVI5L, MAML1, CSTF3, DYNC1I2, DNAJC28, NUP85, ZPR1, DOHH, PSKH1, TMEM160, DDX6, RPL22, PNO1, MED6, ALDH1L2, PPP2R1B, ZCCHC8, EIF1AX, RPL34, TSG101, GPN2, SOX9, RARS1, ENHO, CITED2, NIBAN2, RNASEH2C, CLINT1, ACTR8, VCF2, GATAD1, NET1, VASP, KCNH6, HK1, APMAP, PATL1, ITGB5, SPATA2, ZNF615, ALCAM, CTCF, KLF5, LLPH, SLC1A4, TAF15, RBM23, IRS2, ZNF622, SPINT2, BLOC1S2, TUT1, CDC50B, LBR, PIGA, APLN, SREBF1, DUSP6, PLEKHG4, PCYT1A, ATP5MC2, RDH14, RBM11, PDHB, CAMK2N1, RETREG2, CHD1, SPDL1, AGBL5, CFAP36, ZNF263, FAM3A, RNF146, ALDH4A1, ATXN2L, CCDC22, DUT, UXT, EED, ARF6, CAD, RFC1, COX17, LSM4, PRAG1, ZBTB47, TRIM45, KIAA1143, CSPG5, GSE1, COX11, KCTD12, MARK2, SECISBP2, NDUFS2, HUWE1, PKN1, EIF4E, TSPAN1, DOK1, RPA1, DHRS4, ZBTB9, RRP12, ADO, TMEM9B, AFG3L2, ELP6, ZNF100, ZBTB39, PIGV, H2AX, SEC61A1, CCNB2, OSBP, PDCD6, REEP4, KLF10, PPID, AASDHPPT, HOXA4, TMEM87B, GPT2, MAT2A, MAPK14, ORC2, HMGN4, HOOK1, SRP9, SMPD2, ITGAV, NR2F1, NAT10, AR, SERINC1, LYRM1, TMEM170A, HSPB1, ARFRP1, EDC4, HACL2, BMP2, RAMAC, TMEM218, HOXC11, RPS4X, RRAGA, NCOA5, TMX3, METTL18, MAK16, PPP1CB, AP1M2, RANBP6, WBP4, COQ3, PLEKHG3, UBE2B, PITRM1, BOK, MBTPS2, PGK1, MRGBP, NMB, AAR2, GPKOW, PAX9, DHTKD1, RFXAP, CTTN, BRCC3, IFNAR1, H2AC8, PRKCI, AFTPH, PLXNB3, NDUFA8, FAM20B, BCL9, DTD2, RBMX2, NRBP2, PRKAB1, LGALSL, NQO1, ETS2, HAUS3, VARS1, SSX3, DIS3L, GNAI3, PPP6R3, BRK1, CYB5R5, USP10, ZC3H18, NUP58, DIS3, KGD4, CNNM4, RNF103, SNRPE, RBMX, SRSF8, GNPNAT1, DLG3, ADA2, EEF1E1, CCDC112, CHGB, KIDINS220, SIK2, TASOR2, RIPOR1, PHC3, SYT4, BCL9L, RFT1, HLA-DQB1, KLHDC8B, TMEM161A, ERCC5, STIP1, KRT14, BAK1, UVSSA, KLF4, PSMG3, SIVA1, CXCL16, MYL12B, COX6A1, DDX39A, UBE2S, ZNF706, MCM5, RMC1, ANAPC16, AOC3, HSDL2, GALNT7, FARSB, FAM3C, CBLN2, NOL6, OGFR, BFAR, CNTF, ANGEL2, PDIK1L, THNSL1, NACC2, HEBP2, BLTP1, CDK9, WDR55, ASB6, ARL14EP, EI24, ERGIC2, ABCB10, NHERF2, ANKRD18B, RPSA, MED28, EXOC7, DHX36, ZNF93, ZMAT2, UBXN2B, MT2A, NFKB2, FURIN, PGRMC2, CRTAP, RABAC1, PPP2R5C, RAD23B, GRK6, LRRC47, GPAT4, GDNF, UBE2N, CCT2, TLX2, FADS3, SLC7A1, ACHE, GDI1, SMC2, LAPTM4A, POLG, UTP6, NSUN2, ST14, TMED9, GLS, PCDH1, CCND1, RPS10, EPHX1, MTOR, FZD1, SNAPC4, CDC37, KRT17, PM20D2, SPATA20, SLC39A8, CMC2, ZNF764, ZBTB48, S100A11, XPO1, FAM219B, SPRY4, IGBP1, ETAA1, SERPINB1, FZD9, PHF20L1, DHX30, TOR2A, ZNF592, JADE1, YPEL5, JADE2, CASTOR1, PRDX1, FUCA2, ERCC6L, TRRAP, ISOC1, NRSN2, RPS19BP1, PRICKLE3, METTL2B, GLRX2, PEX26, WDR13, HIPK3, AGGF1, DPP7, EEA1, LRRFIP1, CCDC86, PIM1, TTF2, ARLN, ANXA11, MRM1, RNF114, ACBD7, SH3BGRL3, TTLL12, PUS3, SLC22A5, CTNNA1, H1-5, NUDT4B, GADD45GIP1, RPE, KCNQ4, DUSP1, BBC3, SESN2, MTMR1, NFKBIA, GRINA, PSMC3IP, ATF5, TRIM25, TNFSF15, YWHAZ, TNFRSF21, ADCYAP1, S100A10, RFC2, BECN1, RPS17, PABIR2, ASCC2, MATCAP1, NRDC, AIMP1, RGS1, NHLRC1, MRPL38, PDIA6, MAN2A2, HMOX2, TMEM245, GNL3L, NPEPPS, ATP6V1B2, SRM, WDR45B, PTCD2, TCEAL9, RBL2, SOX15, ZDHHC9, HYPK, DUSP4, TMEM121, PFKL, ENAH, BEND3, C8orf82, EIF5AL1, LSG1, TIMM50, PCDHB13, CLDN23, LTO1, NIPSNAP1, AHNAK, COMTD1, SDC1, PCDHB11, ZNF669, DNAJC21, ARL4A, NLE1, TRPM4, AP3B2, MT1X, NTMT1, OSTC, USP47, AKR1C2, MRPL45, LIMD2, MRPS5, KEAP1, MZT1, PCCB, SYF2, ELOVL6, TDRD6, CHRM4, SAP30, ARFGEF3, DDR1, CCDC43, IGFBP2, POLR1F, KLK11, GJA1, VWA7, TYRO3, ELAPOR1, ACE, ERRFI1, MRPS12, SFN, SNX3, MARS2, VPS18, FBXO28, CCDC120, RPL27A, HNRNPA0, UTP14A, SLC44A4, ARID5A, ASH2L, STAMBP, WARS1, EIF2S3, SULT1A1, ASNSD1, PRSS8, GIT1, SPR, XPNPEP1, SELENOW, ID3, MESP1, MAP3K7, BTG1, CNOT8, PPIL4, SCYL1, KLK4, C2orf69, TNKS2, HINFP, C1QBP, OST4, TRIM56, WDR75, SLC41A1, SAP30L, MAP1LC3A, KIF1A, ZRANB2, DYNC1H1, MTHFD2, PDCD4, MARCKS, ZKSCAN2, SEC61G, BMF, TXLNG, SREK1IP1, ASB9, ULK3, MATR3, ZNG1A, XKR7, LIN7C, LETMD1, TKFC, TMEM121B, EBAG9, PFDN4, AEN, PNPT1, SUMO2, GMPPA, COLEC12, CDK5RAP1, ABCD3, RBM7, IL6ST, FTSJ1, USP1, ZNF337, CELSR2, RNPC3, NDC80, ATP5PD, TIGD3, OAZ1, MAPK13, ARVCF, H1-4, NUP37, TEP1, PCSK7, ZNF689, ZNF410, ATG13, GTF2A2, LIMD1, TMEM132A, AP1M1, CFAP298, TMEM126B, MID1IP1, RPF2, MAP1S, FITM2, PLPP6, EEF1A1, CYFIP1, TTC4, FBXO44, GPALPP1, EXOC1, PPM1K, ZNF322, NENF, TMEM223, PRRG4, PIGM, ARPC1B, HNRNPH3, CAT, TMEM231, NDUFS8, TECPR1, NKAPD1, PGBD2, UBL3, IGSF8, RSPH3, NDUFB4, FEM1B, GADD45G, EDRF1, CEP295, PLEC, ALDH9A1, TEX264, CRK, HSD17B10, RPP30, MRPS27, FLOT1, EIF4B, PEX10, DNM2, GNB3, TRMT10C, SSTR1, TCF25, USP11, LAP3, SPRY1, MRPS18A, PSMG1, PSMD7, KIF4B, ECI2, BCAR1, PAK4, NUAK2, NUFIP2, SORBS3, CUL4B, DDX3Y, SERPINB6, RAMP1, TARS1, IRX3, DDX50, EDF1, STYX, RAB8A, ZNF784, TOR1A, MYRF, UBQLN2, COPS9, GPX4, KIF14, UBE2E3, PSMD12, INPPL1, PPIL2, STEAP1, SRSF7, CYP1A1, PITHD1, CTNND1, PGGT1B, EIF3K, SCLY, KDM5D, PLPP5, MON1B, RRM1, NXT2, FCSK, PSIP1, ADI1, SMARCAD1, CCDC90B, UBE2V1, RNF14, ADAT2, TRIP12, ZXDC, PPM1A, KIF23, TBC1D10B, BNIP2, VPS33B, CYC1, AKAP8L, CARNMT1, OTX1, ARRDC3, SLC7A5, TIFA, THOC2, SRP14, HSPE1, ACBD3, ERO1A, RPL7, ELOB, SNRPB2, IFNGR1, MCTS1, IPO7, POLR1D, ELMO3, GOLM2, EDC3, FYRD1, DCTN1, SLC35B1, AHCYL1, CXCR5, DNPH1, PEG10, FGFBP3, RIOK2, API5, PDK3, SLC35B4, FKBP3, BLCAP, TCERG1, SLC35A2, SPCS3, TMEM126A, ACTL10, H2AZ1, CWC15, ZNF839, PHF1, H3C6, B4GALNT4, RPL31, MIA3, YBX1, AGFG2, LPAR2, C9orf72, TLX1, DPP9, SMCHD1, PSD4, COQ7, NUP160, HPRT1, PRIM1, NPTXR, XTBD1, MAPK1IP1L, GBF1, BRF2, SAXO5, CLTA, HMGA1, UBA1, SERINC2, FTH1, RAB1A, IRAK1

Column: 41467_2019_12079_MOESM11_ESM.xlsx-Data_S9A-Supplementary_Data_9A_Overexpressed_genes_in_prostate_cancer_cells_with_more_frequent_enhancer-promoter_loops_C42B_vs_RWPE1
Caption: significantly higher expressed in prostate cancer cells than in normal cells (Supplementary Data 5, **9**)  Supplementary Data 9
Genes (37): KDM6A, TBK1, CTBP2, OTULINL, DHX36, MSX1, HEBP2, TTC21B, ZFAND5, AR, GUCY1A1, NALF2, EFNA5, TMEM47, AMD1, TBX3, MAP9, AMACR, HLX, SYT4, SMS, ASNSD1, CHPT1, CCNH, KLK3, TMEM184C, TBC1D16, ARL1, CD164, CENPN, ZIC2, EPCAM, SOWAHD, CMC2, DHRS7, NR2F2, KRR1

Column: 41467_2019_12079_MOESM11_ESM.xlsx-Data_S9B-Supplementary_Data_9B_Overexpressed_genes_in_prostate_cancer_cells_with_more_frequent_enhancer-promoter_loops_22Rv1_vs_RWPE1
Caption: significantly higher expressed in prostate cancer cells than in normal cells (Supplementary Data 5, **9**)  Supplementary Data 9
Genes (21): SYT4, AR, SAP30, IGFBP3, HLA-DMB, SPATA20, GALNT7, H3C4, TBX3, TEDC2, PCDHB10, PCDHB15, ADAMTS1, HMGB2, CCDC74B, SEC11C, NUPR1, TLE3, ATF5, ZFAND5, SSX3
